Gene lists read by software from the paper's tables and supplementary files (Rummagene). Names were converted to human gene symbols, whatever the organism studied; row order is not kept.

Genes (13): BRCA1, DNA2, FBH1, GAPDH, MAD2L2, MRE11, RAD51, REV3L, RIF1, SHLD1, SHLD2, SHLD3, SMARCAL1
Column: 41467_2022_32861_MOESM5_ESM.xlsx-Oligos_RT-PCR-Unnamed_0
Caption: of the pLLEV-EGFP-hREV1 vector was performed using the QuikChange II XL directed mutagenesis kit (**2**)  Supplementary Data 2

Paper: PMC9458726
